Gene lists read by software from the paper's tables and supplementary files (Rummagene). Names were converted to human gene symbols, whatever the organism studied; row order is not kept.

Genes (5): BRAF KRAS NF1 NRAS RAF1
Column: v1.xml-Table_1-Gene

Paper: PMC9613594
